Paper: PMC8117346
Source: Rummagene, which extracts columns of genes from supplementary tables. Genes are given as human symbols even where the study used another organism, and not in the table's order.

Column: DataSheet_1.docx-0-Gene
Caption: family genes were upregulated in the tumor tissues of patients with colon cancer ( **Supplementary Tables 1–4**)  Click here for additional data file
Genes (28): CCNA1, CCNA2, CCNB1, CCNB2, CCNB3, CCNC, CCND1, CCND2, CCND3, CCNE1, CCNE2, CCNF, CCNG1, CCNG2, CCNH, CCNI, CCNI2, CCNJ, CCNJL, CCNK, CCNL1, CCNL2, CCNO, CCNQ, CCNT1, CCNT2, CCNY, CCNYL1

Column: DataSheet_1.docx-1-Gene
Caption: family genes were upregulated in the tumor tissues of patients with colon cancer ( **Supplementary Tables 1–4**)  Click here for additional data file
Genes (26): CCNA1, CCNA2, CCNB1, CCNB2, CCNB3, CCNC, CCND1, CCND2, CCND3, CCNE1, CCNE2, CCNF, CCNG1, CCNG2, CCNH, CCNI, CCNJ, CCNJL, CCNK, CCNL1, CCNL2, CCNO, CCNT1, CCNT2, CCNY, CCNYL1

Column: DataSheet_1.docx-2-Gene
Caption: family genes were upregulated in the tumor tissues of patients with colon cancer ( **Supplementary Tables 1–4**)  Click here for additional data file
Genes (23): CCNA1, CCNA2, CCNB1, CCNB2, CCNC, CCND1, CCND2, CCND3, CCNE1, CCNE2, CCNF, CCNG1, CCNG2, CCNH, CCNI, CCNJ, CCNJL, CCNK, CCNL1, CCNL2, CCNO, CCNT1, CCNT2

Column: DataSheet_1.docx-3-Gene
Caption: family genes were upregulated in the tumor tissues of patients with colon cancer ( **Supplementary Tables 1–4**)  Click here for additional data file
Genes (27): CCNA1, CCNA2, CCNB1, CCNB2, CCNB3, CCNC, CCND1, CCND2, CCND3, CCNE1, CCNE2, CCNF, CCNG1, CCNG2, CCNH, CCNI, CCNI2, CCNJ, CCNJL, CCNK, CCNL1, CCNL2, CCNO, CCNT1, CCNT2, CCNY, CCNYL1
